Paper: PMC12502111
Source: Rummagene, which extracts columns of genes from supplementary tables. Genes are given as human symbols even where the study used another organism, and not in the table's order.

Column: TVEQ_45_2567523.nxml-Table_1-Antibody
Genes (7): SOX9 MKI67 COL1A1 COL3A1 VIM MMP9 COL2A1

Column: TVEQ_A_2567523_SM3892.docx-0-Antibodies
Genes (8): COL3A1 ALPL COL2A1 MKI67 MMP9 SOX9 COL1A1 VIM
